Paper: PMC6953096
Source: Rummagene, which extracts columns of genes from supplementary tables. Genes are given as human symbols even where the study used another organism, and not in the table's order.

Column: cells-08-01624.nxml--Unnamed_1
Caption: visible in treated cells as evident from transcriptome levels of HSPA1, CLU, and TXN (**Table 1**)  Key genes affected by the top drug-like compoundNF-kBBCL10IL1R1PTGS2RIPK1BCL2L1
Genes (23): AREG, BMP4, CASP3, CRK, DUSP6, EGFR, EPHA2, FGF2, IL1A, IL1R1, JUN, LAMTOR3, MET, MYC, PDGFA, PDGFB, PGF, RASA3, RPS6KA5, STMN1, TGFA, TNF, VEGFA

Column: cells-08-01624.nxml--Unnamed_2
Caption: visible in treated cells as evident from transcriptome levels of HSPA1, CLU, and TXN (**Table 1**)  Key genes affected by the top drug-like compoundNF-kBBCL10IL1R1PTGS2RIPK1BCL2L1
Genes (12): CASP3, FOS, IL15, IL18R1, JAG1, JUNB, LIF, MCL1, PTGS2, RIPK1, RPS6KA5, TNF

Column: cells-08-01624.nxml--Unnamed_3
Caption: visible in treated cells as evident from transcriptome levels of HSPA1, CLU, and TXN (**Table 1**)  Key genes affected by the top drug-like compoundNF-kBBCL10IL1R1PTGS2RIPK1BCL2L1
Genes (21): AREG, BCL2L1, CCND3, CDKN1A, EGFR, EPHA2, F2R, FGF2, GNG4, IRS1, ITGA6, MET, MYC, PDGFA, PDGFB, PGF, SGK1, STAT1, TGFA, THBS1, VEGFA

Column: cells-08-01624.nxml--Unnamed_4
Caption: visible in treated cells as evident from transcriptome levels of HSPA1, CLU, and TXN (**Table 1**)  Key genes affected by the top drug-like compoundNF-kBBCL10IL1R1PTGS2RIPK1BCL2L1
Genes (13): BCL2L1, CCND3, CDKN1A, EGFR, IL15, JUN, LIF, MCL1, MYC, PDGFA, PDGFB, PTPN2, SOAT1

Column: cells-08-01624.nxml--Unnamed_5
Caption: visible in treated cells as evident from transcriptome levels of HSPA1, CLU, and TXN (**Table 1**)  Key genes affected by the top drug-like compoundNF-kBBCL10IL1R1PTGS2RIPK1BCL2L1
Genes (8): AREG, CDKN1A, CRK, EGFR, HBEGF, MYC, TGFA, TNF

Column: cells-08-01624.nxml--Unnamed_6
Caption: visible in treated cells as evident from transcriptome levels of HSPA1, CLU, and TXN (**Table 1**)  Key genes affected by the top drug-like compoundNF-kBBCL10IL1R1PTGS2RIPK1BCL2L1
Genes (6): BCL10, BCL2L1, IL1R1, NFKB1, PTGS2, RIPK1
